Paper: PMC9098078
Source: Rummagene, which extracts columns of genes from supplementary tables. Genes are given as human symbols even where the study used another organism, and not in the table's order.

Column: pone.0263319.s025.xlsx-OverlappingGenes-CommonGene_with_DMR_CHH_CHG; pone.0263319.s025.xlsx-DMR_CHH_CHG-external_gene_name
Caption: common between CpG and CHH and six common between CHH and CHG (Fig 6A; **S7 File**)  DMR Genes Overlapping between CpG, CHG and CHH context.(XLSX)  Click here for additional data file
Genes (5): ADAMTS15, EPCAM, MAGI1, PLXND1, TVP23A

Column: pone.0263319.s022.xlsx-DMC_CpG-external_gene_name
Caption: in intergenic regions and the least in the promoter region (Fig 2B and 2C, **S4 File**)  Differentially methylation and Functional annotation of CpG context.(XLSX)  Click here for additional data file
Genes (821): ABCA13, ABCA3, ABCB9, ABLIM2, ACAD8, ACO1, ACOT7, ACOX2, ACTB, ACTN1, ACTR1B, ACVR2B, ADAMTS18, ADAMTSL2, ADAP1, ADCY5, ADCY7, ADCYAP1R1, ADGRA1, ADGRD1, ADI1, ADNP, ADNP2, ADSS1, AFAP1, AFDN, AGAP1, AGAP3, AGPAT4, AIMP2, ALDH4A1, AMFR, AMIGO1, AMZ1, ANK1, ANKRD28, ANKRD39, ANO1, ANPEP, AP1M1, APBA3, ARHGAP27, ARHGAP36, ARHGEF10L, ARHGEF17, ARHGEF19, ARK2C, ARL5B, ASB6, ASPG, ASS1, ATP11A, ATP2B3, ATP6V1E1, ATP6V1G3, ATP9A, AXIN2, B3GAT1, B4GALNT4, BAK1, BANP, BARHL1, BARX1, BBIP1, BCL2, BCOR, BCR, BET1L, BHLHE23, BHMT, BIRC6, BLM, BOLL, BRF2, BRMS1L, BRSK2, BTBD19, BUD13, C13orf42, C19orf67, C22orf31, C2CD4D, CA2, CA4, CABIN1, CABP7, CACNA1B, CACNA1H, CACNA2D3, CACNG1, CACNG4, CACNG5, CALM2, CAMKK2, CAMSAP1, CAPN13, CARD11, CARD9, CASKIN2, CASQ1, CAV2, CCBE1, CCDC12, CCDC157, CCDC182, CCNA1, CCR6, CD247, CD248, CD4, CDC42EP1, CDC42SE2, CDC5L, CDH4, CDK14, CDK18, CDKN1C, CDON, CDYL, CELSR1, CEP112, CEP170B, CEP350, CERCAM, CERK, CFAP100, CHAD, CHCHD4, CHD5, CHGA, CHKA, CHMP2B, CHRNB4, CHST12, CIC, CIMAP1D, CIT, CLCN1, CLMB, CLN8, CLRN3, CMIP, CNTRL, COA8, COL14A1, COL26A1, COL4A1, COL4A6, COL5A1, COL6A3, COMT, COPS8, CPNE2, CPPED1, CPXM2, CRACR2B, CRAMP1, CRIM1, CROCC, CRYBB3, CRYGN, CRYGS, CSMD2, CSRP1, CTBP2, CTDP1, CTSC, CXCL12, CYB5A, DAB2IP, DAGLA, DBH, DDX43, DENND2D, DERL3, DGKG, DGKI, DGKQ, DGKZ, DICER1, DIP2B, DIRAS1, DISP1, DKK3, DLK1, DLL1, DNAJA4, DNAJB12, DNASE1, DNMT3A, DOCK1, DOK5, DPP3, DPP6, DPYSL4, DRC1, DRC11, DRD5, DRGX, DST, DTNBP1, DUSP8, DYNLRB2, DYSF, EAF1, EBF3, EFCC1, EFHD1, EGFL7, EGLN3, EGR2, EHD4, ELF3, ELFN1, EMID1, EN2, ENPP6, EPCIP, EPHB2, EPHX3, EPN2, ERBB2, ERCC6L2, ERRFI1, ETS2, EVC, EVL, EXD2, EXOC3L2, EXT2, EYA1, F11R, F2RL3, FADS3, FAM120B, FAM124B, FAM163B, FAM174B, FAM194C, FAM20A, FAM43B, FARS2, FBLN1, FBXO41, FCN1, FECH, FEM1A, FER, FER1L5, FFAR2, FGF16, FGFBP1, FGFRL1, FHDC1, FIBCD1, FIGN, FKTN, FOSL2, FOXD2, FOXE3, FOXF1, FOXF2, FOXK1, FOXL1, FRMPD3, FSTL4, FTCD, FZD1, GADL1, GALNTL5, GALR3, GAN, GAS6, GATA2, GCN1, GEM, GFOD1, GFRA3, GLB1L3, GLIS2, GLRX3, GLUD1, GMDS, GNA12, GNAL, GNAZ, GNG13, GOLGA5, GP9, GRAMD4, GRIN1, GRIP2, GRK1, GRWD1, GSDME, GSE1, GSX2, GYG1, H1-10, HDAC1, HDC, HDLBP, HECW1, HELZ, HIF1A, HIPK2, HIPK4, HMX1, HOXA2, HS6ST1, HTR5A, HTRA3, HTRA4, HTT, ICOSLG, ID2, IDH3G, IGF1R, IGFALS, IGIP, IGSF3, IL13RA1, IL17REL, IL1RN, ING1, INPP5E, INSIG1, INSYN2B, INTS1, IQGAP2, IQSEC1, IRF2, IRF2BPL, IRF4, IRS2, IRX1, IRX2, IRX3, IRX4, IRX6, ISL2, ITGA8, ITGB1, ITGB2, ITPKA, ITPR3, ITPRIP, JAKMIP3, JMJD8, JUN, KBTBD12, KBTBD13, KCNG1, KCNG2, KCNH3, KCNJ15, KCNK9, KCNMA1, KCNQ2, KCNS3, KCNT1, KDF1, KDSR, KIF21B, KIF25, KIF26A, KIRREL1, KLF4, KMT5B, KRT25, KRT3, KRT4, KRT40, LACTBL1, LAMC3, LAMP1, LARS2, LASP1NB, LBX1, LBX2, LCN1, LCN15, LCP2, LETM1, LGR6, LHX3, LITAF, LMO1, LMO2, LMOD2, LPXN, LRFN1, LRFN4, LRPAP1, LRRC1, LRRC3, LRRC4, LRRC49, LRRK1, LSR, LTBP3, LTC4S, LY86, LYRM1, LZTR1, MAD1L1, MAEA, MAFB, MAFG, MAP1B, MAP1S, MAP2K3, MAP2K6, MAP3K6, MAP7D2, MAPT, MARCHF5, MAST1, MATK, MATN1, MC4R, MCF2L, MCM2, MEAK7, MED10, MEX3D, MGAT3, MGLL, MICAL3, MICALL1, MICALL2, MKLN1, MKNK2, MKRN2, MKRN2OS, MLYCD, MN1, MOB2, MOK, MPC1, MPHOSPH9, MPND, MRC2, MRGPRF, MRGPRG, MRM1, MROH2A, MRPL28, MSI2, MT1A, MTBP, MX1, MXRA8, MYBPC3, MYL10, MYOM2, MYRF, MYT1L, NAP1L4, NAPG, NCKAP5L, NDST1, NDUFA5, NDUFA9, NDUFS6, NECAB2, NEK8, NES, NFASC, NFATC1, NFATC2, NFIA, NFKBIE, NIPAL2, NKX2-3, NLGN3, NOG, NOL4L, NOS1, NPHS1, NPPC, NR4A2, NR5A2, NRN1, NTMT1, NTNG2, NTRK3, NUP210, OGDHL, OLFM1, OLFM4, OPA3, OPCML, OR5B3, OSR1, OTUB1, OTULINL, PACS2, PADI1, PALLD, PAN3, PANX1, PARS2, PARVA, PARVG, PCDH1, PCDHAC2, PCED1B, PCNX1, PDCL3, PDE10A, PDGFA, PDLIM4, PERP, PGBDF, PGLYRP1, PHB1, PHLDA3, PHLDB1, PIAS2, PIK3C2B, PIM3, PIMREG, PIN1, PITPNM2, PJA2, PKN1, PLA2G2F, PLAC8, PLCB1, PLCH2, PLD1, PLD6, PLEC, PLEKHA6, PLXNA1, PLXNB2, PLXND1, PNPLA4, POLB, POLG, PON1, POU2AF1, POU3F1, PPP2R5C, PRDM5, PRKAG2, PRKCA, PRKCE, PRKDC, PRR35, PRRC2B, PSAPL1, PSAT1, PSD3, PSMG3, PTCH2, PTDSS2, PTGDS, PTGR3, PTMA, PTPN3, PTPRE, PTPRF, PTPRU, PTX4, QDPR, RAB11FIP3, RALYL, RAP1GAP, RASAL3, RASGEF1C, RASSF5, RBFOX1, RBM19, RBM44, RCC1L, RCC2, RCVRN, RDH10, RFX2, RGCC, RGMA, RGS12, RHBDD3, RHO, RHPN2, RIPPLY2, RNF144A, RNF32, RPL38, RPS24, RPS6KA1, RPS9, RRAGC, RREB1, RRP9, RSPH14, RSU1, RTN4R, RUNX1T1, RUNX3, RUSC2, RXRA, SACK1G, SARDH, SART1, SAXO4, SBK1, SCN5A, SCO2, SCRN1, SCUBE1, SDK1, SDK2, SDR39U1, SEC61A1, SEPTIN9, SERPINB13, SETD4, SEZ6, SEZ6L, SFRP1, SFSWAP, SH2B2, SH3TC1, SHANK2, SHISA2, SHISA9, SHKBP1, SIGLEC1, SIPA1L2, SKAP1, SLC12A3, SLC12A5, SLC13A5, SLC16A12, SLC19A1, SLC25A1, SLC25A30, SLC26A1, SLC26A9, SLC27A3, SLC35F1, SLC35H1, SLC38A10, SLC41A3, SLC47A1, SLC48A1, SLC5A10, SLC60A1, SLC6A1, SLC6A12, SLC6A18, SLC6A19, SLC6A20, SLC6A3, SLC6A6, SLC7A1, SLC7A11, SLC7A14, SLC8A2, SLC9A3, SLFNL1, SLIT1, SLURP1, SLX9, SMIM32, SMIM38, SMOC2, SMTN, SNAI3, SNRPD1, SNRPD3, SNTB1, SNX29, SORCS3, SOST, SOX1, SOX17, SPACA3, SPDEF, SPMIP1, SPMIP9, SPON2, SPRY1, SPTB, SPTBN2, SRD5A1, SSBP4, SSH1, STARD10, STK24, STK25, STK32A, STMN1, STRBP, STT3B, SULF1, SUSD4, SYNM, SYT6, SYT7, TAB2, TAF8, TAFA5, TAGLN2, TATDN1, TBC1D5, TBKBP1, TBX3, TBXT, TCEA3, TCP11, TECR, TEKT1, TENM4, TENT4A, TENT4B, TENT5C, TERT, TET3, TG, THBS2, THEM4, TIAM1, TIFAB, TIMM17A, TKTL1, TM4SF4, TMC3, TMCC2, TMEM114, TMEM120A, TMEM121, TMEM130, TMEM135, TMEM151B, TMEM160, TMEM178B, TMEM192, TMEM200C, TMEM218, TMEM242, TMEM250, TMEM88, TMEM9, TMEM94, TMEM98, TNFRSF19, TNNT1, TNRC18, TPRA1, TRABD2B, TRIM11, TRIM29, TRIM32, TRIM50, TRIO, TRIP6, TRMT2A, TRMT9B, TRMU, TRPM5, TSEN2, TSHZ2, TSHZ3, TSPAN14, TSPAN9, TSPOAP1, TTC7B, TTI1, TTLL1, TTLL12, TUBB2B, TWIST2, U2AF2, UBE2QL1, UGDH, UMODL1, UMPS, UNC13D, UNCX, UNKL, UQCR10, URGCP, USP12, USP13, USP35, VAV2, VGLL4, VIM, VIPR2, VOPP1, VPS26C, VPS37C, VWF, WDFY2, WNT4, WNT7A, WNT7B, WT1, XRCC1, YIPF2, ZAP70, ZBTB21, ZBTB40, ZBTB49, ZDHHC3, ZKSCAN1, ZMAT4, ZMYM6, ZNF235, ZNF281, ZNF32, ZNF385D, ZNF541, ZNF580, ZNF710, ZNF787, ZNF862

Column: pone.0263319.s022.xlsx-DMC_hyper_CpG-external_gene_name
Genes (408): ABCA13, ABLIM2, ACAD8, ACO1, ACOT7, ACOX2, ACTB, ADAMTS18, ADAMTSL2, ADAP1, ADCY5, ADCYAP1R1, ADGRA1, ADGRD1, ADI1, ADNP, ADNP2, AFAP1, AFDN, AGAP1, AGAP3, AIMP2, ALDH4A1, AMFR, ANKRD39, ARHGAP27, ARHGAP36, ARHGEF19, ARK2C, ARL5B, ATP2B3, ATP6V1E1, ATP6V1G3, ATP9A, BAK1, BARHL1, BARX1, BCOR, BCR, BHLHE23, BHMT, BRSK2, C19orf67, C2CD4D, CA2, CABP7, CACNA1B, CACNA1H, CACNA2D3, CACNG1, CACNG4, CACNG5, CALM2, CAMSAP1, CARD11, CCDC182, CCR6, CDC42EP1, CDH4, CDK18, CDKN1C, CDYL, CELSR1, CEP170B, CEP350, CHAD, CHCHD4, CHKA, CHMP2B, CHST12, CIC, CIT, CMIP, CNTRL, COL5A1, COL6A3, COPS8, CPNE2, CPXM2, CRACR2B, CRAMP1, CRIM1, CRYGN, CRYGS, CSRP1, CTDP1, DAB2IP, DBH, DERL3, DGKG, DGKQ, DICER1, DISP1, DKK3, DLL1, DNASE1, DOCK1, DOK5, DPP6, DPYSL4, DRC1, DRC11, DYNLRB2, EAF1, EBF3, EFCC1, EGFL7, EGR2, ELF3, EMID1, EN2, ENPP6, EPCIP, EPHX3, ERBB2, ERRFI1, EVC, EXD2, EXT2, EYA1, FAM120B, FAM124B, FBLN1, FCN1, FECH, FEM1A, FER1L5, FGFRL1, FHDC1, FIBCD1, FKTN, FOXD2, FOXE3, FZD1, GADL1, GALNTL5, GALR3, GAN, GAS6, GATA2, GLB1L3, GLRX3, GMDS, GNA12, GNAZ, GNG13, GP9, GRAMD4, GRIP2, GRWD1, GSDME, GYG1, HIPK2, HMX1, HTRA3, HTRA4, HTT, ID2, IGF1R, IGSF3, IL17REL, ING1, INPP5E, INSYN2B, INTS1, IQGAP2, IQSEC1, IRX3, IRX4, IRX6, ISL2, ITGA8, ITGB2, ITPKA, ITPR3, JMJD8, KBTBD12, KBTBD13, KCNG2, KCNH3, KCNJ15, KCNK9, KCNMA1, KCNS3, KCNT1, KDF1, KDSR, KIF26A, KIRREL1, KMT5B, KRT3, KRT4, KRT40, LAMC3, LARS2, LBX1, LBX2, LCN1, LGR6, LMO1, LMOD2, LRFN4, LRRC1, LRRC3, LRRK1, LTC4S, LYRM1, MAD1L1, MAFB, MAP1B, MAP1S, MAP2K6, MAP3K6, MAPT, MATK, MATN1, MC4R, MCM2, MED10, MEX3D, MGLL, MKRN2, MKRN2OS, MLYCD, MN1, MOB2, MOK, MRM1, MROH2A, MX1, MYBPC3, MYL10, MYOM2, MYRF, MYT1L, NAPG, NCKAP5L, NDST1, NDUFA9, NDUFS6, NECAB2, NFASC, NFATC2, NKX2-3, NLGN3, NOL4L, NPPC, NRN1, NTNG2, OLFM1, OLFM4, OR5B3, PACS2, PALLD, PARVA, PCDHAC2, PCED1B, PDCL3, PDE10A, PDGFA, PDLIM4, PGLYRP1, PHLDA3, PHLDB1, PIAS2, PIK3C2B, PIM3, PJA2, PLCB1, PLCH2, PLD6, PLEC, PLEKHA6, PLXNA1, PLXND1, PNPLA4, POLB, POLG, PON1, POU2AF1, PRDM5, PRKAG2, PRKCA, PRKCE, PRR35, PRRC2B, PSAPL1, PTDSS2, PTGR3, PTPRE, PTPRF, QDPR, RAP1GAP, RASAL3, RASGEF1C, RBM44, RDH10, RFX2, RGMA, RHBDD3, RHO, RIPPLY2, RNF32, RPS24, RRAGC, RREB1, RSPH14, RUNX1T1, RUSC2, SACK1G, SARDH, SART1, SCN5A, SCO2, SCUBE1, SDK1, SDK2, SDR39U1, SEC61A1, SETD4, SFRP1, SFSWAP, SH3TC1, SHISA2, SLC16A12, SLC19A1, SLC25A30, SLC26A1, SLC35H1, SLC38A10, SLC41A3, SLC47A1, SLC48A1, SLC6A1, SLC6A19, SLC6A20, SLC6A3, SLC7A11, SLC7A14, SLC8A2, SLC9A3, SLFNL1, SLIT1, SLURP1, SLX9, SMOC2, SNRPD1, SNRPD3, SNTB1, SOX1, SPACA3, SPMIP1, SPMIP9, SPTB, SPTBN2, SRD5A1, SSH1, STARD10, STK32A, STT3B, SUSD4, SYT6, TAFA5, TATDN1, TBC1D5, TECR, TG, THBS2, THEM4, TIAM1, TKTL1, TMCC2, TMEM120A, TMEM121, TMEM218, TMEM242, TPRA1, TRABD2B, TRIM29, TRMT9B, TRMU, TRPM5, TSEN2, TSHZ2, TTC7B, TTI1, TTLL1, TTLL12, TWIST2, UBE2QL1, UGDH, UMODL1, UNKL, URGCP, VIM, VIPR2, VPS26C, WNT7A, WNT7B, YIPF2, ZAP70, ZBTB40, ZBTB49, ZDHHC3, ZKSCAN1, ZNF541, ZNF580, ZNF862

Column: pone.0263319.s022.xlsx-DMC_hypo_CpG-external_gene_name
Genes (478): ABCA3, ABCB9, ABLIM2, ACTN1, ACTR1B, ACVR2B, ADCY7, ADSS1, AFAP1, AGPAT4, ALDH4A1, AMIGO1, AMZ1, ANK1, ANKRD28, ANO1, ANPEP, AP1M1, APBA3, ARHGEF10L, ARHGEF17, ASB6, ASPG, ASS1, ATP11A, ATP9A, AXIN2, B3GAT1, B4GALNT4, BANP, BARHL1, BBIP1, BCL2, BCR, BET1L, BIRC6, BLM, BOLL, BRF2, BRMS1L, BTBD19, BUD13, C13orf42, C22orf31, CA4, CABIN1, CACNA1B, CAMKK2, CAPN13, CARD9, CASKIN2, CASQ1, CAV2, CCBE1, CCDC12, CCDC157, CCDC182, CCNA1, CCR6, CD247, CD248, CD4, CDC42SE2, CDC5L, CDK14, CDK18, CDON, CDYL, CELSR1, CEP112, CEP170B, CERCAM, CERK, CFAP100, CHD5, CHGA, CHRNB4, CIC, CIMAP1D, CLCN1, CLMB, CLN8, CLRN3, CMIP, COA8, COL14A1, COL26A1, COL4A1, COL4A6, COL5A1, COMT, CPPED1, CROCC, CRYBB3, CSMD2, CTBP2, CTSC, CXCL12, CYB5A, DAGLA, DDX43, DENND2D, DGKI, DGKZ, DICER1, DIP2B, DIRAS1, DLK1, DNAJA4, DNAJB12, DNMT3A, DPP3, DRD5, DRGX, DST, DTNBP1, DUSP8, DYNLRB2, DYSF, EFHD1, EGLN3, EHD4, ELFN1, EPHB2, EPN2, ERCC6L2, ETS2, EVL, EXOC3L2, F11R, F2RL3, FADS3, FAM163B, FAM174B, FAM194C, FAM20A, FAM43B, FARS2, FBXO41, FER, FFAR2, FGF16, FGFBP1, FGFRL1, FIGN, FOSL2, FOXF1, FOXF2, FOXK1, FOXL1, FRMPD3, FSTL4, FTCD, GATA2, GCN1, GEM, GFOD1, GFRA3, GLIS2, GLRX3, GLUD1, GMDS, GNAL, GOLGA5, GRIN1, GRIP2, GRK1, GSE1, GSX2, H1-10, HDAC1, HDC, HDLBP, HECW1, HELZ, HIF1A, HIPK4, HOXA2, HS6ST1, HTR5A, HTRA3, ICOSLG, IDH3G, IGFALS, IGIP, IL13RA1, IL1RN, INSIG1, IQSEC1, IRF2, IRF2BPL, IRF4, IRS2, IRX1, IRX2, IRX4, ITGB1, ITPRIP, JAKMIP3, JUN, KCNG1, KCNQ2, KCNS3, KIF21B, KIF25, KIF26A, KLF4, KRT25, LACTBL1, LAMP1, LASP1NB, LCN15, LCP2, LETM1, LHX3, LITAF, LMO2, LPXN, LRFN1, LRPAP1, LRRC4, LRRC49, LSR, LTBP3, LY86, LZTR1, MAD1L1, MAEA, MAFG, MAP2K3, MAP7D2, MARCHF5, MAST1, MATN1, MCF2L, MEAK7, MED10, MGAT3, MICAL3, MICALL1, MICALL2, MKLN1, MKNK2, MPC1, MPHOSPH9, MPND, MRC2, MRGPRF, MRGPRG, MRM1, MRPL28, MSI2, MT1A, MTBP, MXRA8, NAP1L4, NDUFA5, NEK8, NES, NFATC1, NFATC2, NFIA, NFKBIE, NIPAL2, NOG, NOS1, NPHS1, NR4A2, NR5A2, NRN1, NTMT1, NTNG2, NTRK3, NUP210, OGDHL, OLFM1, OLFM4, OPA3, OPCML, OSR1, OTUB1, OTULINL, PADI1, PAN3, PANX1, PARS2, PARVG, PCDH1, PCNX1, PDGFA, PERP, PGBDF, PHB1, PIMREG, PIN1, PITPNM2, PKN1, PLA2G2F, PLAC8, PLD1, PLEC, PLXNB2, POU3F1, PPP2R5C, PRKCA, PRKDC, PSAPL1, PSAT1, PSD3, PSMG3, PTCH2, PTGDS, PTMA, PTPN3, PTPRE, PTPRF, PTPRU, PTX4, RAB11FIP3, RALYL, RAP1GAP, RASSF5, RBFOX1, RBM19, RCC1L, RCC2, RCVRN, RGCC, RGS12, RHPN2, RNF144A, RPL38, RPS24, RPS6KA1, RPS9, RREB1, RRP9, RSPH14, RSU1, RTN4R, RUNX3, RXRA, SARDH, SAXO4, SBK1, SCRN1, SCUBE1, SEC61A1, SEPTIN9, SERPINB13, SEZ6, SEZ6L, SH2B2, SH3TC1, SHANK2, SHISA9, SHKBP1, SIGLEC1, SIPA1L2, SKAP1, SLC12A3, SLC12A5, SLC13A5, SLC19A1, SLC25A1, SLC26A9, SLC27A3, SLC35F1, SLC41A3, SLC5A10, SLC60A1, SLC6A12, SLC6A18, SLC6A6, SLC7A1, SMIM32, SMIM38, SMOC2, SMTN, SNAI3, SNX29, SORCS3, SOST, SOX1, SOX17, SPDEF, SPON2, SPRY1, SSBP4, STK24, STK25, STMN1, STRBP, SULF1, SYNM, SYT7, TAB2, TAF8, TAFA5, TAGLN2, TBKBP1, TBX3, TBXT, TCEA3, TCP11, TEKT1, TENM4, TENT4A, TENT4B, TENT5C, TERT, TET3, THBS2, TIFAB, TIMM17A, TM4SF4, TMC3, TMEM114, TMEM121, TMEM130, TMEM135, TMEM151B, TMEM160, TMEM178B, TMEM192, TMEM200C, TMEM242, TMEM250, TMEM88, TMEM9, TMEM94, TMEM98, TNFRSF19, TNNT1, TNRC18, TPRA1, TRIM11, TRIM32, TRIM50, TRIO, TRIP6, TRMT2A, TSHZ3, TSPAN14, TSPAN9, TSPOAP1, TTLL12, TUBB2B, U2AF2, UMPS, UNC13D, UNCX, UQCR10, USP12, USP13, USP35, VAV2, VGLL4, VIPR2, VOPP1, VPS37C, VWF, WDFY2, WNT4, WNT7B, WT1, XRCC1, ZAP70, ZBTB21, ZDHHC3, ZMAT4, ZMYM6, ZNF235, ZNF281, ZNF32, ZNF385D, ZNF710, ZNF787

Column: pone.0263319.s022.xlsx-DMR_CpG-external_gene_name
Genes (502): ABCA9, ABHD16B, ABLIM2, ACO1, ACTA2, ADAMTS2, ADAT3, ADCYAP1R1, ADGRD1, AGPAT4, ALDH4A1, AMN, AMZ1, ANK2, ANKRD28, ANXA2, ARHGAP21, ARHGAP27, ARHGAP36, ARHGAP39, ARHGEF16, ARHGEF17, ARID3A, ARK2C, ARL11, ARL14EP, ARPC1B, ASAP1, ASIC2, ASS1, ASTN2, ATAD2B, ATOX1, BARHL1, BCL2L11, BCR, BFSP1, BIRC6, C10orf143, C1orf174, CA2, CABP7, CACNA1B, CACNA1I, CARD11, CARS1, CAV2, CCL25, CCT5, CD247, CDC42EP1, CDC42SE2, CDH11, CDH13, CDH23, CDH26, CDH4, CDH8, CDK18, CDK2AP2, CDK5RAP3, CDYL, CELF2, CELSR1, CHCHD4, CHD6, CHGA, CHRNA6, CIPC, CIT, CLEC2A, CLMP, CLN8, CLXN, CMIP, COL14A1, COL18A1, COL4A6, COL5A1, COL6A5, COPS8, CORO1C, CPNE2, CRHR2, CRIM1, CRYGN, CRYGS, CSMD2, CSRNP1, CTBP2, CTSC, CXCL12, DAGLA, DCC, DCTD, DCUN1D3, DEPDC1B, DGKI, DGKQ, DHX34, DLGAP2, DLK1, DLL1, DNAJB2, DOCK1, DOCK9, DOK5, DOP1B, DPYSL4, DRC11, DRGX, DUSP8, EAF1, EBF3, EEA1, EFNB1, EGLN3, EIF3D, ELAC2, ELFN1, EMP1, EMP3, ENG, ENPP6, ENPP7, EPHA2, ERBB2, ERCC6L2, ETNK2, ETS2, EVL, EXOC3L2, EXT2, EXTL3, F7, FAM124B, FAM174B, FAM43B, FAM78B, FANK1, FARP1, FARS2, FASLG, FBLN7, FCN1, FECH, FGF13, FGFR3, FHIP2B, FKTN, FOXD2, FOXF1, FOXK1, FOXL1, FSTL4, FZD10, G6PC3, GAS6, GATA2, GBX2, GDF10, GEM, GFOD1, GNA12, GPR137B, GPRC5C, GPSM1, GRAMD4, GRIP2, GRP, GSE1, GSN, GSTT4, GTF2IRD1, H1-0, HELZ, HGFAC, HIF1A, HOXA2, HRH2, HS3ST4, HSD17B4, HTRA3, ICOS, ICOSLG, IFT140, INAFM1, INSIG1, INSYN2B, IQCE, IRF2BPL, ISX, ITGB1, ITPKB, ITPR3, JAG1, KANK2, KASH5, KBTBD12, KCNA5, KCNIP1, KCNJ15, KCNK16, KCNK9, KCNT1, KDSR, KHDRBS3, KIAA0232, KIAA1614, KIF13A, KIF21B, KIF26A, KIFC1, KIRREL1, KLHDC4, KLHL30, KLRG2, KY, LAMC3, LAMP1, LARS2, LIMD1, LLGL1, LLGL2, LPCAT1, LRMDA, LRP11, LRRC18, LRRC4, LRRC42, LRRC74A, LTBP3, LTBR, LY86, LYRM2, LZTS1, MAF, MAFA, MAMSTR, MANEA, MAP1B, MAPKAPK2, MARCHF5, MATN1, MCF2L, MCM7, MDGA2, MED10, MED15, MEGF11, MEGF9, MMP23B, MN1, MOCS1, MOSMO, MRGPRG, MSI2, MTHFR, MTMR14, MTNR1A, MTSS2, MVB12B, MXRA8, MYBBP1A, MYL10, NAGPA, NANOS1, NAT10, NAT14, NCAPH, NCKAP5L, NCMAP, NDEL1, NEK7, NES, NFATC2, NFE2, NFIA, NINJ2, NKX6-2, NME2, NOL4L, NOTCH3, NR4A2, NR5A2, NRG3, NRXN2, NTN1, ONECUT2, OPCML, OPRK1, OSR1, OTX1, PADI2, PAPLN, PAPPA, PAPPA2, PARVG, PAXIP1, PCED1B, PDAP1, PDCD4, PDE10A, PDE1B, PDSS1, PDZK1IP1, PGBDF, PGLYRP1, PIK3CD, PJA2, PLB1, PLCXD2, PLD1, PLD6, PLXNA4, PMEPA1, PMP22, PNMT, PNPLA3, POMC, POU3F1, PPIF, PPP1R16A, PPP1R21, PRELP, PRKAR1A, PRKAR1B, PRKCD, PRKCE, PSAT1, PTPN20, PTPN3, PTPRG, PTPRJ, RAB11FIP3, RAB20, RAB38, RAPGEF3, RARS1, RASGEF1C, RASSF5, RBFOX3, RBM19, RBM20, RGMA, RGS1, RHPN2, RNASEH2B, RNF144A, RNF152, RNH1, RORC, RPL29, RPL38, RPP40, RPS24, RPS6KA2, RUNX3, S1PR2, SACK1F, SACK1G, SACM1L, SCNN1B, SDK2, SEC24B, SEC61A1, SERHL2, SERPINB13, SERTM1, SETD4, SEZ6L, SGK2, SGTA, SH3BP4, SH3PXD2B, SHANK2, SHH, SHISA9, SHKBP1, SIVA1, SKOR2, SLC20A2, SLC25A37, SLC25A46, SLC28A1, SLC2A1, SLC37A2, SLC39A13, SLC43A3, SLC45A1, SLC61A1, SLC6A12, SLC6A6, SLC7A1, SLC7A14, SLCO5A1, SLFNL1, SMAD7, SMIM38, SMOC1, SNX8, SOD2, SOX1, SP7, SPIN4, SPNS2, SPPL2B, SRC, SRCIN1, SRD5A1, SRRT, SSH1, SSX2IP, STMN1, STOX2, SULF1, SYNDIG1, SYNPO, TAB2, TAF8, TAFA5, TAGLN2, TAMALIN, TAS1R2, TATDN1, TBC1D14, TBC1D5, TBX3, TBX4, TBXT, TCF20, TENM4, TENT5C, THEM4, TIMM17A, TMC3, TMEM160, TMEM178B, TMEM179, TMEM231, TMEM98, TNRC18, TNS1, TOLLIP, TP63, TPGS2, TPH2, TPRA1, TRABD2B, TRAF1, TRIM11, TRIM29, TRIM32, TRMT61A, TRPC4, TSHZ2, TSHZ3, TSPAN10, TSPAN14, TSPOAP1, TSSC4, TTI1, TTLL1, TTLL12, TUBB3, TUSC3, TUT7, UBE2T, UMPS, UNCX, USE1, USH2A, USP12, USP13, UTP25, VAPA, VAX2, VGLL4, VIM, VOPP1, VWF, WDFY4, WDR20, WDR55, WNT10A, WNT5A, WWOX, XYLT1, ZBTB40, ZBTB49, ZC3H12A, ZC3H7B, ZDHHC3, ZIC5, ZKSCAN1, ZMAT4, ZMIZ1, ZMYM1, ZNF385D, ZNF462, ZNF696, ZNF706

Column: pone.0263319.s022.xlsx-DMR_hyper_CpG-external_gene_name
Genes (206): ACO1, ADAMTS2, ADAT3, ADCYAP1R1, ADGRD1, AGPAT4, ALDH4A1, ANXA2, ARHGAP36, ARHGAP39, ASAP1, ASIC2, ASS1, ASTN2, ATAD2B, ATOX1, BARHL1, CA2, CABP7, CACNA1B, CARD11, CCL25, CDH11, CDH13, CDH26, CDH4, CDK18, CDYL, CELF2, CELSR1, CIT, CLN8, CLXN, CMIP, COL5A1, COPS8, CPNE2, CRIM1, CRYGN, CRYGS, CSMD2, DCTD, DCUN1D3, DEPDC1B, DGKQ, DLL1, DNAJB2, DOCK9, DOK5, DOP1B, DPYSL4, DRC11, EAF1, EBF3, ELFN1, ENPP6, EPHA2, ERBB2, EXT2, EXTL3, F7, FAM43B, FAM78B, FCN1, FECH, FGFR3, FKTN, FOXD2, FOXF1, FSTL4, G6PC3, GAS6, GFOD1, GNA12, GPRC5C, GRAMD4, GRIP2, GRP, GTF2IRD1, HRH2, HS3ST4, HSD17B4, HTRA3, IFT140, INSIG1, INSYN2B, ITPR3, JAG1, KBTBD12, KCNIP1, KCNJ15, KCNK9, KDSR, KIAA0232, KIFC1, KIRREL1, KLHDC4, KLHL30, LARS2, LIMD1, LPCAT1, LRMDA, LRP11, LRRC18, LRRC4, LRRC42, LRRC74A, LZTS1, MAMSTR, MAP1B, MED10, MED15, MEGF9, MMP23B, MN1, MOCS1, MSI2, MVB12B, MYL10, NANOS1, NAT10, NCKAP5L, NFATC2, NKX6-2, NRXN2, NTN1, OTX1, PAPLN, PAXIP1, PCED1B, PDAP1, PDE10A, PDE1B, PGLYRP1, PJA2, PLD6, PNPLA3, POMC, PPIF, PRKAR1B, PRKCE, RAB20, RARS1, RASGEF1C, RGMA, RGS1, RNASEH2B, RPL29, RPS24, S1PR2, SACK1G, SCNN1B, SEC61A1, SETD4, SH3PXD2B, SHANK2, SIVA1, SKOR2, SLC20A2, SLC2A1, SLC39A13, SLC61A1, SLC7A14, SLFNL1, SMIM38, SMOC1, SOD2, SP7, SPPL2B, SRCIN1, SRD5A1, SSH1, STOX2, TAFA5, TAS1R2, TATDN1, TBC1D14, TBC1D5, TCF20, TENM4, THEM4, TIMM17A, TP63, TPGS2, TPH2, TRABD2B, TRIM29, TRIM32, TRPC4, TSHZ2, TSPOAP1, TTI1, TTLL1, TUBB3, TUT7, UTP25, VGLL4, VIM, WNT10A, ZBTB40, ZBTB49, ZKSCAN1, ZMIZ1, ZNF462, ZNF696, ZNF706

Column: pone.0263319.s022.xlsx-DMR_hypo_CpG-external_gene_name
Genes (320): ABCA9, ABHD16B, ABLIM2, ACTA2, ALDH4A1, AMN, AMZ1, ANK2, ANKRD28, ARHGAP21, ARHGAP27, ARHGEF16, ARHGEF17, ARID3A, ARK2C, ARL11, ARL14EP, ARPC1B, ASS1, ASTN2, BCL2L11, BCR, BFSP1, BIRC6, C10orf143, C1orf174, CABP7, CACNA1I, CARS1, CAV2, CCL25, CCT5, CD247, CDC42EP1, CDC42SE2, CDH23, CDH8, CDK2AP2, CDK5RAP3, CHCHD4, CHD6, CHGA, CHRNA6, CIPC, CLEC2A, CLMP, CMIP, COL14A1, COL18A1, COL4A6, COL5A1, COL6A5, CORO1C, CRHR2, CSMD2, CSRNP1, CTBP2, CTSC, CXCL12, DAGLA, DCC, DGKI, DHX34, DLGAP2, DLK1, DLL1, DOCK1, DOCK9, DRGX, DUSP8, EEA1, EFNB1, EGLN3, EIF3D, ELAC2, EMP1, EMP3, ENG, ENPP7, ERCC6L2, ETNK2, ETS2, EVL, EXOC3L2, EXT2, FAM124B, FAM174B, FANK1, FARP1, FARS2, FASLG, FBLN7, FGF13, FHIP2B, FOXK1, FOXL1, FSTL4, FZD10, GATA2, GBX2, GDF10, GEM, GPR137B, GPSM1, GRIP2, GSE1, GSN, GSTT4, H1-0, HELZ, HGFAC, HIF1A, HOXA2, ICOS, ICOSLG, INAFM1, IQCE, IRF2BPL, ISX, ITGB1, ITPKB, KANK2, KASH5, KCNA5, KCNK16, KCNT1, KHDRBS3, KIAA1614, KIF13A, KIF21B, KIF26A, KLRG2, KY, LAMC3, LAMP1, LLGL1, LLGL2, LTBP3, LTBR, LY86, LYRM2, MAF, MAFA, MANEA, MAP1B, MAPKAPK2, MARCHF5, MATN1, MCF2L, MCM7, MDGA2, MED10, MEGF11, MOSMO, MRGPRG, MSI2, MTHFR, MTMR14, MTNR1A, MTSS2, MXRA8, MYBBP1A, MYL10, NAGPA, NAT14, NCAPH, NCMAP, NDEL1, NEK7, NES, NFATC2, NFE2, NFIA, NINJ2, NME2, NOL4L, NOTCH3, NR4A2, NR5A2, NRG3, NTN1, ONECUT2, OPCML, OPRK1, OSR1, PADI2, PAPPA, PAPPA2, PARVG, PDCD4, PDSS1, PDZK1IP1, PGBDF, PIK3CD, PLB1, PLCXD2, PLD1, PLXNA4, PMEPA1, PMP22, PNMT, POU3F1, PPP1R16A, PPP1R21, PRELP, PRKAR1A, PRKCD, PSAT1, PTPN20, PTPN3, PTPRG, PTPRJ, RAB11FIP3, RAB20, RAB38, RAPGEF3, RASSF5, RBFOX3, RBM19, RBM20, RHPN2, RNF144A, RNF152, RNH1, RORC, RPL38, RPP40, RPS24, RPS6KA2, RUNX3, SACK1F, SACM1L, SDK2, SEC24B, SERHL2, SERPINB13, SERTM1, SEZ6L, SGK2, SGTA, SH3BP4, SHH, SHISA9, SHKBP1, SLC25A37, SLC25A46, SLC28A1, SLC37A2, SLC43A3, SLC45A1, SLC6A12, SLC6A6, SLC7A1, SLCO5A1, SMAD7, SNX8, SOX1, SPIN4, SPNS2, SRC, SRRT, SSX2IP, STMN1, SULF1, SYNDIG1, SYNPO, TAB2, TAF8, TAFA5, TAGLN2, TAMALIN, TBX3, TBX4, TBXT, TENM4, TENT5C, TMC3, TMEM160, TMEM178B, TMEM179, TMEM231, TMEM98, TNRC18, TNS1, TOLLIP, TPRA1, TRAF1, TRIM11, TRMT61A, TSHZ2, TSHZ3, TSPAN10, TSPAN14, TSSC4, TTLL12, TUSC3, UBE2T, UMPS, UNCX, USE1, USH2A, USP12, USP13, VAPA, VAX2, VOPP1, VWF, WDFY4, WDR20, WDR55, WNT5A, WWOX, XYLT1, ZC3H12A, ZC3H7B, ZDHHC3, ZIC5, ZMAT4, ZMYM1, ZNF385D

Column: pone.0263319.s024.xlsx-DMR_CHH-external_gene_name
Caption: of the DMCs fall in the intergenic regions and 29% in introns (Fig 4C, **S6 File**)  Differentially methylation and Functional annotation of CHH context.(XLSX)  Click here for additional data file
Genes (31): A1BG, A2M, ACTL7A, ADAMTS15, AGPAT4, CARD11, CASR, CNFN, DIP2C, EPCAM, FFAR2, FRG1, GSE1, KBTBD8, MAGI1, MORN5, NEO1, NGEF, NOX3, PARM1, PHETA1, PLXND1, RAG1, SCNN1B, SLC25A30, TDRD7, TPGS2, TRIO, TRPC7, TVP23A, UQCC2

Column: pone.0263319.s024.xlsx-DMR_hyper_CHH-external_gene_name
Caption: of the DMCs fall in the intergenic regions and 29% in introns (Fig 4C, **S6 File**)  Differentially methylation and Functional annotation of CHH context.(XLSX)  Click here for additional data file
Genes (23): A2M, ACTL7A, ADAMTS15, AGPAT4, CARD11, CASR, DIP2C, EPCAM, FRG1, GSE1, MAGI1, MORN5, NGEF, PARM1, PHETA1, RAG1, SCNN1B, SLC25A30, TPGS2, TRIO, TRPC7, TVP23A, UQCC2

Column: pone.0263319.s024.xlsx-DMR_hypoCHH-external_gene_name
Caption: of the DMCs fall in the intergenic regions and 29% in introns (Fig 4C, **S6 File**)  Differentially methylation and Functional annotation of CHH context.(XLSX)  Click here for additional data file
Genes (8): A1BG, CNFN, FFAR2, KBTBD8, NEO1, NOX3, PLXND1, TDRD7

Column: pone.0263319.s023.xlsx-DMC_CHG-external_gene_name
Caption: For the CHG context there are 25 DMCs with 10 hypermethylated and 15 hypomethylated (**S5 File**)  Differentially methylation and Functional annotation of CHG context.(XLSX)  Click here for additional data file
Genes (18): COL5A1, EXTL3, FAM174B, FLT4, HIP1R, KDM4A, KLHL14, MC4R, OR9I1, PDK2, PMVK, PRDM16, PSD3, RASSF5, RCVRN, TRIO, TVP23A, ZNF862

Column: pone.0263319.s023.xlsx-DMC_hyper_CHG-external_gene_name
Genes (9): COL5A1, HIP1R, MC4R, PDK2, PSD3, RASSF5, RCVRN, TRIO, TVP23A

Column: pone.0263319.s023.xlsx-DMC_hypo_CHG-external_gene_name
Genes (9): EXTL3, FAM174B, FLT4, KDM4A, KLHL14, OR9I1, PMVK, PRDM16, ZNF862

Column: pone.0263319.s023.xlsx-DMR_CHG-external_gene_name
Genes (12): ADAMTS15, ATG9A, C6orf118, EN2, EPCAM, ESRRG, MAGI1, NENF, PLXND1, SCNN1B, TPGS2, TVP23A

Column: pone.0263319.s023.xlsx-DMR_CHG_Hyper-external_gene_name
Genes (7): ADAMTS15, EPCAM, MAGI1, NENF, SCNN1B, TPGS2, TVP23A

Column: pone.0263319.s023.xlsx-DMR_CHG_Hypo-external_gene_name
Genes (5): ATG9A, C6orf118, EN2, ESRRG, PLXND1
